Paper: PMC11413814
Source: Rummagene, which extracts columns of genes from supplementary tables. Genes are given as human symbols even where the study used another organism, and not in the table's order.

Column: OncolRes-32-48287.nxml-Table_1-Glutamine_transporter
Genes (5): LAT2 SLC38A1 SLC38A2 SLC38A7 SLC1A5
